Source: Rummagene, which extracts columns of genes from supplementary tables. Genes are given as human symbols even where the study used another organism, and not in the table's order.

Genes (60): WFS1 CNNM4 BBS12 CISD2 ALMS1 RHO USH1G RIMS1 CABP4 CNGB1 MKKS LZTFL1 IMPG2 RP9 TTPA CNGA1 BBS9 ADGRV1 PRPF31 PLA2G5 BBS4 TSPAN12 EFEMP1 CRB1 IDH3B TRIM32 RP1L1 SAG MTTP INVS MYO7A RPGRIP1 PHYH COL9A1 RGS9 ERCC6 CIB2 CERKL CNGB3 RDH16 CDH3 DHDDS GUCA1B ROM1 TTC8 BBS2 ARL6 ATXN7 RDH5 KIF11 FZD4 RPGRIP1L MAK RP1 GRK1 CDHR1 NPHP4 KCNV2 SNRNP200 GUCA1A
Column: pone.0109382.s005.xlsx-retnet_cis_genes-Human_orthologue
Caption: disease, we asked whether any of the cis-effect genes were associated with human retinopathies (**Supporting Information S5**)  Cis effect genes associated with retinal disease. This Excel file lists the 62 genes that were classified as cis-effect in the retina and whose human orthologues were found in the RetNet [51] database of human retinal disease genes. Yellow shading, weighted log2 fold change values. Unique CBR identifiers and tally of CBR read counts are based on data from [6]. Note that the unique CBR identifiers can be cross-referenced with the first sheet in Supporting Information S4, which lists the locations of the CBRs by CBR identifier. Expression level values (in FPKM units) are provided. Light gray shading, F0 C57BL/6J values. Light brown shading, F0 Cast/EiJ values. Dark gray shading, F1 B6 allele values. Dark brown shading, F1 Cast allele values.(XLSX)  Click here for additional data file

Paper: PMC4207689
